Paper: PMC12150237
Gene lists read by software from the paper's tables and supplementary files (Rummagene). Names were converted to human gene symbols, whatever the organism studied; row order is not kept.

Column: fvets-12-1591863.nxml-Table_1-Gene_name
Genes (27): BOC BTRC CDON CREBBP DNAI1 FBXO36 FBXW11 GAS2L2 GLI1 GLI2 GLI3 IHH KIF3A KIF7 PCK1 PLEKHA3 PRKACA PRKACB PTCH1 SHH SMO SPOP SPOPL SUFU TSNAXIP1 UBXN10 VWA3A

Column: Data_Sheet_2.xlsx-S1-Unnamed_5
Genes (29): AHCYL2 ARHGAP9 ASF1B BOC BTRC C19orf67 CCNI2 CDON CFAP44 DNAI1 FBXO36 FKBP7 GLI1 GLI2 INHBC KIF3A KIF7 PLEKHA3 PLIN1 PRKACA PTCH1 SEPTIN8 SMO SPOP SPOPL SUFU TRIM8 UBXN10 VWA3A
